Paper: PMC10838466
Gene lists read by software from the paper's tables and supplementary files (Rummagene). Names were converted to human gene symbols, whatever the organism studied; row order is not kept.

Column: 12933_2024_2143_MOESM2_ESM.xlsx-Supplementary_Table1-Unnamed_1; 12933_2024_2143_MOESM2_ESM.xlsx-Supplementary_Table9-Unnamed_1
Genes (186): ACE2, ADA, ADAMTS13, ADM, AGRP, ALCAM, AMBP, ANGPT1, ANPEP, AXIN1, AXL, BOC, CA5A, CASP3, CCL11, CCL13, CCL15, CCL16, CCL17, CCL19, CCL2, CCL20, CCL23, CCL24, CCL25, CCL28, CCL3, CCL4, CCL7, CCL8, CD163, CD244, CD274, CD4, CD40, CD40LG, CD5, CD6, CD84, CD8A, CD93, CDCP1, CDH5, CEACAM8, CHI3L1, CHIT1, CNTN1, COL1A1, CPA1, CPB1, CSF1, CST5, CSTB, CTRC, CTSL, CTSZ, CX3CL1, CXCL1, CXCL10, CXCL11, CXCL16, CXCL5, CXCL6, CXCL9, DCN, DECR1, DLK1, DNER, EGFR, EPHB4, FABP2, FABP4, FAS, FGF19, FLT3LG, GDF15, GLO1, GP6, GRN, HAO1, HAVCR1, HGF, HSPG2, ICAM2, IDUA, IFNG, IGFBP1, IGFBP2, IGFBP7, IKBKG, IL10, IL10RB, IL12B, IL17D, IL17RA, IL18, IL1R1, IL1R2, IL27, IL4R, IL6, IL6R, IL7, ITGB1BP2, ITGB2, KITLG, KLK6, LEP, LIFR, LPL, LTA, LTBR, MARCO, MB, MEPE, MERTK, MMP10, MMP12, MMP2, MMP3, MMP7, MMP9, MPO, NTF3, OSM, PARP1, PCSK9, PDCD1LG2, PECAM1, PGF, PGLYRP1, PIGR, PLAUR, PON3, PRELP, PRSS27, PRSS8, PTX3, RARRES2, REN, RETN, S100A12, SCGB3A2, SELE, SELP, SELPLG, SERPINA12, SFTPD, SIRT2, SOD2, SORT1, SPON2, SPP1, SRC, STAMBP, STK4, SULT1A1, TEK, TF, TFPI, TGFA, TGM2, THBS2, THPO, TIMP4, TNF, TNFRSF10A, TNFRSF10B, TNFRSF10C, TNFRSF11A, TNFRSF11B, TNFRSF13B, TNFRSF14, TNFRSF1A, TNFRSF1B, TNFRSF9, TNFSF10, TNFSF11, TNFSF12, TNFSF13B, TNFSF14, TREML2, TRRAP, VEGFD, VSIG2, XCL1

Column: 12933_2024_2143_MOESM2_ESM.xlsx-Supplementary_Table2-Unnamed_1; 12933_2024_2143_MOESM2_ESM.xlsx-Supplementary_Table3-Unnamed_1; 12933_2024_2143_MOESM2_ESM.xlsx-Supplementary_Table4-Unnamed_1
Genes (60): ADA, AMBP, AXIN1, CCL16, CCL3, CCL7, CCL8, CD163, CD244, CD274, CD40LG, CPA1, CSF1, CSTB, CTSL, CTSZ, CXCL11, CXCL9, FABP4, GDF15, HAVCR1, HGF, IDUA, IL10, IL18, IL27, IL6, IL7, ITGB1BP2, MARCO, MMP12, MMP3, MMP9, NTF3, OSM, PCSK9, PDGFA, PDGFB, PGF, PLAUR, PRSS27, PTX3, RARRES2, S100A12, SORT1, SPON2, SPP1, TFPI, TGFA, TGM2, THBS2, THPO, TNFRSF10A, TNFRSF10B, TNFRSF11A, TNFRSF11B, TNFRSF1A, TNFRSF9, TNFSF13B, TNFSF14

Column: 12933_2024_2143_MOESM2_ESM.xlsx-Supplementary_Table5-Unnamed_1
Genes (23): CD163, CSTB, CTSL, CXCL11, CXCL9, FABP4, GDF15, HGF, IL27, MMP12, OSM, PGF, PLAUR, S100A12, SORT1, SPON2, TGFA, THBS2, TNFRSF10B, TNFRSF11A, TNFRSF1A, TNFRSF9, TNFSF13B
